Source: Rummagene, which extracts columns of genes from supplementary tables. Genes are given as human symbols even where the study used another organism, and not in the table's order.

Genes (10): APEX1, ASAH1, CAT, FUT1, LIPG, NDUFB6, PPOX, SOD1, TEAD1, TF
Column: FTB-58-433.nxml--Unnamed_13
Caption: were observed between the chilling injury and ascorbic acid mass fraction and antioxidant capacity (**Table 2**)  Pearson's simple correlation coefficient among chilling injury (CI), total flavonoids (TF), total phenols (TP), ascorbic acid (AA), antioxidant capacity (AC), phenylalanine ammonia lyase (PAL), ascorbate peroxidase (APX), catalase (CAT), superoxide dismutase (SOD), polyphenol oxidase (PPO), electrolyte leakage (EL), malondialdehyde (MDA) and hydrogen peroxide (H2O2) of the phenylalanine-treated plum fruitsCITPTFAAACPALAPXCATSODPPOELMDAH2O2

Paper: PMC7821777
